Paper: PMC11330217
Gene lists read by software from the paper's tables and supplementary files (Rummagene). Names were converted to human gene symbols, whatever the organism studied; row order is not kept.

Column: ACN3-11-2201.nxml-Table_1-Gene
Genes (7): ALS2 FUS KIF5A OPTN SETX SPG11 TBK1

Column: ACN3-11-2201.nxml-Table_4-Genes
Genes (22): ALS2 ANG ANXA11 C9orf72 CHCHD10 DCTN1 ERBB4 FUS HEXA KIF5A OPTN PFN1 SETX SOD1 SPG11 SQSTM1 TARDBP TBK1 TFG UBQLN2 VAPB VCP

Column: ACN3-11-2201-s003.xlsx-ClinGen_GeneClassification-Gene
Genes (42): ALS2 ANG ANXA11 ARPP21 C9orf72 CCNF CHCHD10 CHMP2B CYLD DAO DNAJC7 ERBB4 ERLIN1 EWSR1 FIG4 FUS GLE1 GLT8D1 GRN HNRNPA2B1 KIF5A LGALSL MATR3 NEFH NEK1 OPTN PFN1 PRPH SLC52A2 SLC52A3 SOD1 SPG11 SQSTM1 SS18L1 TAF15 TARDBP TBK1 TIA1 TUBA4A UBQLN2 VAPB VCP

Column: ACN3-11-2201-s003.xlsx-ClinGen_VariantClassification-GENE
Genes (20): ALS2 ANG ANXA11 CHCHD10 DCTN1 ERBB4 FUS HEXA KIF5A OPTN PFN1 SETX SOD1 SPG11 SQSTM1 TARDBP TBK1 TFG VAPB VCP

Column: ACN3-11-2201-s003.xlsx-Novel_variants-Unnamed_0
Genes (18): ALS2 ANXA11 CHCHD10 DCTN1 ERBB4 FUS KIF5A OPTN PFN1 SETX SOD1 SPG11 SQSTM1 TARDBP TBK1 TFG VAPB VCP
